Paper: PMC6303079
Gene lists read by software from the paper's tables and supplementary files (Rummagene). Names were converted to human gene symbols, whatever the organism studied; row order is not kept.

Column: pgen.1007850.s003.xlsx-sheet_1-Gen
Caption: 2B, Fig 2C. A list of all the significantly associated variants is shown in **S3 Table**  All significantly associated variants from GWAS.(XLSX)  Click here for additional data file
Genes (41): ACADVL, NTN1, PIK3R6, PFAS, IL31, USP24, KIAA0753, MFSD6L, PPP1CC, NAA25, ANAPC5, BIRC2, PSMD9, ALOX12B, BIRC3, TRPC6, CFAP52, BMP3, CAMKK2, P2RX4, RASGEF1B, STX8, MYH10, KDM2B, ATP2A2, CUX2, MORN3, PIK3R5, KRABD2, IFT81, RABEP1, ANKFY1, SCD5, FGF5, CCDC42, CLIP1, HECTD4, DVL2, PRKG2, P2RX7, TRAFD1
